Source: Rummagene, which extracts columns of genes from supplementary tables. Genes are given as human symbols even where the study used another organism, and not in the table's order.

Genes (13): FADS2 ALOX5 CS CHAC1 FDFT1 GCLM NOX4 DPP4 SCD ACSL3 LPCAT3 G6PD NQO1
Column: molecules-28-07929.nxml--Pathway
Caption: articles for relevance, specifically focusing on the enzymes associated with ferroptosis as indicated in **Table 1**  The enzymes involved in ferroptosisRedox homeostasisNQO1PromoteNOX4ALOX5DPP4Iron homeostasis/redox homeostasisGSH homeostasisGCLMCHAC1Lipid metabolismSCDFADS2ACSL3LPCAT3CSGlucose metabolismG6PDMevalonate pathwayFDFT1

Paper: PMC10708253
